Source: Rummagene, which extracts columns of genes from supplementary tables. Genes are given as human symbols even where the study used another organism, and not in the table's order.

Genes (9): C12orf57, C2, C3, C4A, C5, C6, C7, C9, SUPT20H
Column: fneur-11-628014.nxml--Subject
Caption: patients are shown. Demographics, genotype and visual acuity for unaffected carriers are shown in **Table 2**  Demographics and visual acuity from 14 carrier LHON participantsC1C2C3C4C5C6C7C8C9C10C11C12C13C14

Paper: PMC7874135
